Paper: PMC9453763
Source: Rummagene, which extracts columns of genes from supplementary tables. Genes are given as human symbols even where the study used another organism, and not in the table's order.

Column: WJG-28-4338.nxml--Unnamed_0
Caption: used as an internal control. Primers used in this study are listed in Table **1**  Primer sequenceSIRT1AMPKFXRTGR5SHPGAPDH
Genes (5): GAPDH, GPBAR1, NR0B2, NR1H4, SIRT1
